Paper: PMC9319862
Gene lists read by software from the paper's tables and supplementary files (Rummagene). Names were converted to human gene symbols, whatever the organism studied; row order is not kept.

Column: genes-13-01275.nxml--1st_Molecular_Mechanism
Genes (7): CEP57, DCLRE1C, DNAI1, GRIN2B, NF1, OTOA, SLC26A2

Column: genes-13-01275.nxml--2nd_Molecular_Mechanism
Genes (9): ANKRD11, ATM, CLN6, DYNC2H1, IFT27, SLC25A12, STS, TJP2, TNPO2
